Paper: PMC6385975
Gene lists read by software from the paper's tables and supplementary files (Rummagene). Names were converted to human gene symbols, whatever the organism studied; row order is not kept.

Column: 359.nxml--Gene
Caption: age in the rumen. Genes exhibiting greater than twofold up-regulation included COL1A1 and COL1A2 (**Table 2**)  Examples of differentially expressed genes identified using pairwise comparison of abomasum, rumen and ileum samples from sheep at one-week vs. newborn and 8 weeks vs. 1 week. The gene expression estimate (as TPM) at the earliest developmental stage in each comparison is included as TPM 1 and at the later developmental stage as TPM 2COL1A1COL1A2KRT36HMGCS2SLC14A1IL36ACLEC4EPIPIFIT2IFIT3MX1DUOXA2IDO1
Genes (13): COL1A2, IL36A, IFIT2, DUOXA2, KRT36, MX1, IDO1, PIP, COL1A1, HMGCS2, IFIT3, SLC14A1, CLEC4E
